Gene lists read by software from the paper's tables and supplementary files (Rummagene). Names were converted to human gene symbols, whatever the organism studied; row order is not kept.

Genes (5): BRMS1L, FOXE1, NRG1, SMAD3, ZNRF3
Column: 12885_2025_13598_MOESM2_ESM.xlsx-Table_S4-Unnamed_3

Paper: PMC11869591
